Paper: PMC4986955
Gene lists read by software from the paper's tables and supplementary files (Rummagene). Names were converted to human gene symbols, whatever the organism studied; row order is not kept.

Column: pone.0160810.s002.xls-Feuil1-GeneSymbol
Caption: The absolute FC values fell between 1.5 and 30, and their average was 2.6 (**S1 Table**)  List of the 626 differentially expressed coding genes with FC values > 1.5.Genes selected from Mann-Whitney tests.(XLS)  Click here for additional data file
Genes (503): ABCA1 ABCD3 ABL2 ABT1 ACKR3 ACTL10 ADAMTS1 ADGRF1 ADRB2 AGER AGGF1 AGPAT5 AHR AK2 AKR1C1 AKR1C3 AKR1C4 ALDH1A1 AMER1 ANAPC13 ANKRD16 ANKRD46 APCDD1 APLN ARHGAP25 ARHGAP27 ARID2 ARID3B ARL4A ARL5B ARMC7 ARRDC3 ARRDC4 ASB13 ASH1L AVPI1 BACH1 BAMBI BBC3 BBS10 BCDIN3D BCL11A BCOR BDH1 BDKRB2 BHLHE40 BLOC1S4 BTG1 BTG2 C12orf60 C17orf107 C1orf116 C3orf52 C6orf120 C6orf141 C9orf40 C9orf50 CALM1 CAVIN2 CBFA2T2 CBLB CBX4 CCDC142 CCK CCL20 CCN2 CCNE2 CCNG2 CD274 CDC25A CDCP1 CEBPB CEP250 CEP76 CEP85L CFAP184 CFB CFL2 CGN CHAC1 CHAMP1 CLEC11A CMPK2 CNST CNTNAP3 CRTC1 CSTF3 CXCL3 CYP2R1 DACT2 DCLRE1B DDIT3 DDRGK1 DDX28 DENND5B DHDH DHFR2 DICER1 DIDO1 DLX1 DMD DNAAF2 DNAAF3 DNAJB5 DNAJB9 DNM1L DUSP10 DUSP4 DUSP6 DYRK3 E2F2 E2F7 EDRF1 EFNA1 EIF2AK3 EIF4A2 EIF4EBP2 EIF4ENIF1 EIF4G3 EIF5 ELAC1 ELOVL6 EPN3 EPOP EREG ERGIC1 ERI2 ESPNL ESS2 ETAA1 EVPLL EXOC6 FADD FAM111B FAM120C FAM131A FAM217B FAM76B FASTKD3 FASTKD5 FBRSL1 FBXL18 FBXO10 FHL2 FICD FILIP1L FKBPL FOSL2 FOXL2 FOXO1 FRAT2 FSAF1 FUT4 FZD1 FZD5 G0S2 GADD45A GADD45B GATAD2B GDF15 GEMIN6 GET1 GINS1 GNG11 GOSR1 GPAT2 GRIA3 GTF2E1 GTSE1 H1-1 H2AX H3-3B H4C13 HARBI1 HAS1 HBEGF HELQ HENMT1 HERPUD1 HES5 HEXIM1 HIPK2 HIVEP1 HM13 HMGA2 HMGB3 HNRNPA1 HNRNPH3 HOXA3 HOXA7 HOXB2 HOXC6 HOXC8 HPS6 HS3ST2 HSPA1A HSPA1B HSPBAP1 HUWE1 HYLS1 ID3 IER5L IFIT1 IFIT2 IFIT3 IFIT5 IFRD1 IL1RAP IL20 IL24 IL6 IL6R IMMT ING3 ING5 INHBA IRAK2 IREB2 IRF6 IRS1 IRS2 ITPRIP ITPRIPL2 IVNS1ABP JADE1 JADE2 JAG1 JRKL JUN KANK4 KBTBD6 KBTBD7 KCNN4 KDM7A KIAA0040 KLF10 KLF11 KLF4 KLF5 KLF6 KLF7 KRT19 LAT2 LCMT2 LCOR LENG9 LGALSL LHFPL2 LIAT1 LIPT2 LNX2 LRIF1 LRRC8E MAFF MAGEH1 MAP3K9 MAT2A MBLAC2 MC1R MCPH1 MDM4 METTL18 METTL21A MFNG MMP1 MMP10 MMP3 MNT MPRIP MRFAP1L1 MRPL19 MRPS25 MTNAP1 MXD1 MXI1 MYBL1 N4BP1 NABP1 NALF2 NANOS1 NBPF10 NDN NDRG1 NDUFAF6 NEDD9 NEURL1B NFIL3 NFKBIE NFYA NLK NRG1 NRIP1 NUDT12 NUFIP2 NUPR1 OAS2 OSBP2 OTUD1 OTX1 PAGR1 PANK1 PARS2 PCF11 PCK2 PDP2 PDPN PER1 PEX12 PHLDA1 PHLDB2 PIK3IP1 PIM3 PITX2 PLAUR PLEKHM1 PLPP3 PLPP6 PMAIP1 PNISR PNN PNRC1 PODXL POLR3H POP1 PPAN-P2RY11 PPARGC1B PPP1R10 PPP1R15A PPP1R3B PPP1R3C PPP1R3D PRMT2IP PRMT6 PSRC1 PTGES PTGS2 PTPN3 PTPRE PTPRK PTX3 PURA PURB PVR RAI1 RAPH1 RASL11B RBM12B REL RHOB RHOBTB1 RHPN1 RIGI RIOX1 RIPK2 RMI1 RND3 RNF144B RNF19B ROR1 RPL27A RPP30 RPUSD2 RREB1 RRS1 RSAD2 RSRC2 RTL10 RTL8B RUMY4 RUNX1 S100A3 SAA2 SACK1G SACS SAMD12 SCAF11 SDCCAG8 SDF2L1 SEMA7A SERTAD2 SERTAD4 SESN2 SETBP1 SFT2D3 SFXN2 SGK1 SH3RF2 SIK1 SIRAL2 SKA3 SKIL SKP2 SLC2A14 SLC30A1 SLC35B4 SLFN12 SMAD7 SNAI2 SOCS4 SOX4 SOX9 SPC25 SPRYD4 SPSB1 SQSTM1 SRGAP2 SRSF6 SRSF8 SS18L2 SSH1 STK17B STON2 SULT1A4 TBCC TBX3 TCF19 TECPR2 TGIF1 THAP10 TIGAR TIGD2 TIMM21 TIPARP TMEM168 TMEM217 TNNI3 TP53RK TRERF1 TRIB1 TRIM13 TRMT10C TSC22D2 TSC22D3 TSPYL2 TTC32 TUBD1 TUSC2 TXNIP U2SURP UCN2 UFSP1 UPP1 USP18 USP27X UTP3 VCPIP1 VEGFA VSIG8 WDCP WDR33 WDR53 WDR89 WWP2 XBP1 YIF1B ZBED5 ZBED8L ZBTB1 ZBTB14 ZBTB24 ZBTB43 ZBTB47 ZBTB7B ZC3H4 ZC3HAV1 ZCCHC14 ZCCHC2 ZFTA ZGLP1 ZKSCAN2 ZKSCAN4 ZMYM2 ZMYM5 ZNF112 ZNF12 ZNF165 ZNF169 ZNF174 ZNF189 ZNF226 ZNF234 ZNF239 ZNF284 ZNF302 ZNF425 ZNF460 ZNF518B ZNF555 ZNF557 ZNF572 ZNF584 ZNF616 ZNF652 ZNF658 ZNF669 ZNF682 ZNF689 ZNF697 ZNF703 ZNF789 ZNF814 ZNF844 ZSCAN5A

Column: pone.0160810.s007.xls-KEGG-Unnamed_2
Caption: database analysis through the WEBGESTALT toolkit (WEB-based GEne SeT AnaLysis Toolkit [27]) was performed (**S6 Table**)  Enriched KEGG pathways classified according to their p-Values.(XLS)  Click here for additional data file
Genes (74): ABL2 ACKR3 ANAPC13 BBC3 CALM1 CBLB CCL20 CCNE2 CCNG2 CDC25A CXCL3 DDIT3 DUSP10 DUSP4 DUSP6 E2F2 EIF2AK3 EIF4A2 EIF4G3 EIF5 ELAC1 EREG FADD FOXO1 FZD1 FZD5 GADD45A GADD45B GEMIN6 GTSE1 HBEGF HERPUD1 HNRNPA1 HSPA1A HSPA1B HUWE1 IL1RAP IL20 IL24 IL6 IL6R INHBA IRAK2 IRS1 IRS2 JUN MDM4 MMP1 MMP3 NFKBIE NLK NRG1 PCK2 PMAIP1 PNN POP1 PPP1R15A PPP1R3B PPP1R3C PPP1R3D PTGS2 RHOBTB1 RIPK2 RPP30 RUNX1 SESN2 SKP2 SOCS4 SRSF6 SRSF8 U2SURP VEGFA WWP2 XBP1

Column: pone.0160810.s007.xls-KEGG-Unnamed_5
Genes (73): ABL2 ACKR3 ANAPC13 BBC3 CALM1 CBLB CCL20 CCNE2 CCNG2 CDC25A CXCL3 DDIT3 DUSP10 DUSP4 DUSP6 E2F2 EIF2AK3 EIF4A2 EIF4G3 EIF5 ELAC1 EREG FADD FOXO1 FZD1 FZD5 GADD45A GADD45B GEMIN6 GTSE1 HBEGF HERPUD1 HNRNPA1 HSPA1A HSPA1B HUWE1 IL1RAP IL20 IL24 IL6 IL6R INHBA IRAK2 IRS1 IRS2 JUN MDM4 MMP1 MMP3 NFKBIE NLK NRG1 PCK2 PMAIP1 PNN POP1 PPP1R15A PPP1R3B PPP1R3C PPP1R3D PTGS2 RHOBTB1 RIPK2 RPP30 RUNX1 SESN2 SKP2 SOCS4 SRSF6 U2SURP VEGFA WWP2 XBP1
